Paper: PMC8787049
Source: Rummagene, which extracts columns of genes from supplementary tables. Genes are given as human symbols even where the study used another organism, and not in the table's order.

Column: Data_Sheet_1.DOCX-0-Gene
Caption: 144 single nucleotide polymorphisms (SNPs) significantly related to LDL-C were selected as instrumental variables (**Supplementary Table 1**)  Click here for additional data file
Genes (73): ABCA1, ABCA10, ABCA6, ABCB11, ABCG8, ACMSD, ADH1B, ANKRD31, APOE, ASGR1, ATXN2, CACNB2, CASZ1, CELSR2, CMTM6, COBLL1, CSK, CSNK1G3, CYP26C1, DNAJC13, DOCK7, EHBP1, FADS2, FAM117B, FLOT1, FLT3, FRK, GAS6, GCKR, HGFAC, HK1, HLA-DQB1, HMGCR, HMGXB4, HNF1A, HNF4A, KANK2, LDLR, LIMA1, LIPG, LITAF, LPA, MITF, MTARC1, N4BP2L1, NOD1, NPC1L1, NYNRIN, PCSK5, PCSK9, PDGFD, PLCG1, PLEC, POR, PPP1R37, PXK, RAC1, RP1, SARS1, SGMS1, SIPA1, SLC22A1, SLC22A4, SPTY2D1, ST3GAL4, TM6SF2, TRIM5, TRPS1, VLDLR, XPNPEP3, ZDHHC18, ZNF329, ZPR1
